Paper: PMC151194
Gene lists read by software from the paper's tables and supplementary files (Rummagene). Names were converted to human gene symbols, whatever the organism studied; row order is not kept.

Column: gb-2002-3-12-reviews3015.nxml--Class
Caption: strategy. Our phylogenetic analysis shows that the UCPs cluster into six distinct groups (Figure **1**)  Summary of the known members of the uncoupling protein familyUCP1UCP2UCP3UCP4BMCP1Plant UCPUCP?
Genes (5): SLC25A14 SLC25A27 UCP1 UCP2 UCP3
